Paper: PMC3351411
Source: Rummagene, which extracts columns of genes from supplementary tables. Genes are given as human symbols even where the study used another organism, and not in the table's order.

Column: mv-v18-1165.nxml--RP_genes_tested_for_mutations
Caption: homozygous segments in each family, ranging from one to 18 in the families studied (**Table 1**)  Details of ARRP families screenedCRB1AIPL1, GUCY2D-RP1NR2E3RGRRDH12RGR, PCDH21FAM161ARBP3RD3NRLNR2E3, RLBP1RDH5
Genes (10): NR2E3 RDH5 RP1 FAM161A CRB1 RDH12 NRL RGR RBP3 RD3
